Gene lists read by software from the paper's tables and supplementary files (Rummagene). Names were converted to human gene symbols, whatever the organism studied; row order is not kept.

Genes (9): B2M CCND1 G0S2 GAPDH HILPDA NDRG1 PLIN2 SLC2A1 VEGFA
Column: 41467_2019_9277_MOESM11_ESM.xlsx-Table_S8_qPCR_primers-Supplementary_Data_8
Caption: frequent and genetically defined CCC subtype, by performing a genome-wide CRISPR suppressor/resistance screen in 7**8**  Supplementary Data 8

Genes (9): ACSL4 CITED1 EP300 EPAS1 FOSL1 G0S2 GPX4 HILPDA KEAP1
Column: 41467_2019_9277_MOESM13_ESM.xlsx-Table_S10_shRNA-Unnamed_3
Caption: by performing a genome-wide CRISPR suppressor/resistance screen in 786-O cells to identify mediators of ML2**10**  Supplementary Data 10

Genes (78): ACKR3 ADM AKR1B10 ALOX15 AMPD2 ANPEP APOL1 ARHGEF6 ARRDC3 ATP1B1 BRINP1 C1QTNF1 CA12 CCDC183 CHRDL1 CSRNP1 CXCL8 DDIT4 DUSP1 EGLN3 F3 G0S2 HIF1A HILPDA HK2 INHBA ITGB8 KCNC4 KCNMA1 KIFC2 KLF7 KMO LCP1 LOXL2 LPCAT1 LSR MAP3K8 MAP7D2 MAPK8IP3 MME MTUS1 NDRG1 NEDD9 NFIL3 NPDC1 OPN3 PHPT1 PLIN2 PTGES PTHLH RAB42 RARA RIPK4 RNASET2 SEMA4B SERPINA1 SERPINE1 SLC2A1 SLC3A2 SLC75A1 SLC7A2 SMPDL3A SPHK1 STAC STC1 SYK SYTL3 TGFA TGM2 TNFSF10 TPBG TRIB3 TRIM9 TSPAN2 TXNIP VEGFA WT1 ZFP36
Column: 41467_2019_9277_MOESM9_ESM.xlsx-Table_S6_cDNA-Unnamed_4
Caption: by RNA-Seq, including 9 of the 11 lipid metabolism genes (Fig. 4b, Supplementary Data **6**)  Supplementary Data 6

Paper: PMC6453886
